Paper: PMC9001885
Source: Rummagene, which extracts columns of genes from supplementary tables. Genes are given as human symbols even where the study used another organism, and not in the table's order.

Column: Table5.DOCX-0-Gene_Symbol
Caption: Click here for additional data file
Genes (80): AQP4, CACNA1A, CACNA1C, CACNA1G, CACNA1I, CACNA2D2, CACNA2D3, CACNB4, CACNG2, CHRNA2, CHRNA3, CHRNA4, CHRNA5, CHRNB3, CLIC2, GABARAP, GABRA2, GABRA6, GABRB1, GABRB2, GABRD, GABRE, GABRG3, GABRQ, GJA1, GJB2, GLRA2, GLRB, GRID2, GRIN2A, HCN1, HCN2, ITPR1, KCNA1, KCNA2, KCNAB1, KCNAB2, KCNB1, KCNB2, KCNC1, KCNC2, KCNC3, KCND2, KCND3, KCNH1, KCNH2, KCNH5, KCNIP3, KCNJ10, KCNJ11, KCNJ2, KCNJ3, KCNJ4, KCNJ6, KCNJ8, KCNJ9, KCNK9, KCNN2, KCNN3, KCNQ2, KCNQ3, KCNQ4, KCNQ5, KCNS1, KCNS3, KCNT2, KCNV1, NALCN, P2RX4, PIEZO1, RYR2, SCN1A, SCN1B, SCN2B, SCN4B, SCN8A, SCN9A, TRPM3, TRPM6, TRPV1

Column: Table4.DOCX-0-Gene
Caption: Click here for additional data file
Genes (7): ACTB, CACNA1A, KCNB1, KCNJ9, KCNQ2, SCN1A, SCN1B
